Paper: PMC10759346
Gene lists read by software from the paper's tables and supplementary files (Rummagene). Names were converted to human gene symbols, whatever the organism studied; row order is not kept.

Column: 13046_2023_2932_MOESM3_ESM.xlsx-Proteins-Gene_Symbol
Caption: supplemented with a cocktail, PMSF, and RNase inhibitor (Solarbio, China), and then incubated with **3**  Additional file 3
Genes (357): HK1 CAPN2 ZC3HAV1 KRT2 MOGS CPSF6 PTCD3 U2SURP POR XRCC1 CTTN KRT1 LRPPRC HNRNPR TTLL12 NCAPH2 SWAP70 CTNNA1 PIR MTA2 DDX5 RAB3GAP1 KARS1 SF3B3 PELP1 PRPF6 MTHFD1 RBM14 PLOD1 PEX5 CAND1 CSE1L CCDC112 UFL1 PICALM OS9 FLNA NUP93 YAP1 PSPC1 HSPH1 SRP68 PIP ACTB APPL1 CTNNAL1 STRBP ITGB5 CCAR2 GARS1 PLOD2 HAUS5 CLINT1 G3BP2 GOLM1 PAF1 SF3B2 GNS DNM3 CSTF2 MCM3 ASPSCR1 DDX17 PPP1R13L CCT3 EXOC3 WASF2 AP1B1 ADGRE5 SHTN1 RPS25 SLC3A2 TPBG TOMM70 ZYX NASP ORC2 MCM7 IK GATAD2B EXOC8 RPL19 NOC3L LMNA ABCF2 STIM1 RPL8 MYH9 CDKN2AIP AKAP12 TXLNG FAM114A1 DDX3X HGS KRT6B SIRPA XPO1 KLC4 QARS1 ITGAV BCLAF1 GNL1 S100A8 LRRN4 CLCF1 TNPO1 DPP3 HNRNPM PAK1 P3H1 SRSF6 RARS1 STAT1 EIF3A CANX MICA HSP90AB1 ADAM15 EIF4G2 AGPS TAF6 TLN1 NUMB MCM2 DNAJC10 TUBA1B CAPRIN1 NUP62 ADAM10 ILF3 EIF4G1 OGFRL1 RPL4 PABPC1 KRT14 AZGP1 IPO4 STAU1 RABEP2 PPP2R5D HSPD1 EIF3CL SFPQ LDHA ATAD3B HSF1 GATAD2A FUBP1 SNX2 UBTF PRCC ITGA3 HYOU1 KRT6A SF1 LPP RPS18 KRT5 HSP90AA1 JUP SASS6 ARHGAP18 H1-3 KRT10 PLOD3 FUS USP7 EPS8L2 CCDC22 SUN2 UBA1 ATF2 TUBB CTNND1 PRKCSH KIFC3 PDCD6IP SHC1 NUB1 YTHDF2 KIFC1 RAVER1 KRT16 RPS3A NDC80 NIBAN1 UBQLN4 KHDRBS1 GOLM2 PBX1 NUP58 LMNB2 GSN KPNB1 SCARB2 G3BP1 COG7 AARS1 AARS2 RIOK2 TRIOBP LAMP1 IRF2BP1 ALB IPO5 VCL SAMHD1 PTPN11 ENPP4 NCSTN ADGRG6 FLNB EXOC7 CCDC93 DUS3L SAMD1 RACGAP1 LDHB METTL16 SNX9 NPLOC4 MATR3 H2BC21 SNX1 DNM1L RETREG2 KLC2 ALCAM ATP1A1 HSPA9 PRC1 COG4 USP5 EEF1A1 PALLD YTHDF3 TXLNA LRRC47 NRF1 KRT9 AFG3L2 AHNAK VCP NIBAN2 EXOC5 LETM1 TPM1 HDGFL2 MARCKS CCDC158 HSPA8 ITGB1 LMNB1 GLG1 VPS35 IMMT TMEM214 XRCC6 HSP90B1 SSH3 MRE11 TRIM28 ENO1 RPL7 DNAAF5 NUCLEOLIN THOP1 TNIP1 SPTBN1 KIF3A KHSRP NELFA GANAB SYNCRIP TNPO2 PDIA4 EPB41L2 SEPTIN9 FIP1L1 H2AC20 UBXN7 MMUT COPG1 IPO7 KRT17 CARS1 PITRM1 TARS2 EEF2 SPTAN1 EGFR PXN P3H2 RDX RPS14 FAF1 KLC1 ADAM17 HNF1B MAVS SEC31A DNM2 OPA1 DDX1 HSPA5 NDUFS1 HSPA1B DNAJC2 ECD ACO2 TMPO PABPC4 OPTN NCBP1 YBX1 SF3A1 STAM2 IRF2BP2 RANGAP1 CD276 HSPA4 ZC3H14 CALD1 MCM4 RPL29 PPL ACTN1 SP100 ASH2L CCDC148 ATP5F1B MSN ACBD3 SNW1 ACTN4 PARP1 CD44 EIF4B UBQLN2 RANBP10 CD2AP ERF PLXNB2 SEC63 EZR TRIP10 DCD AGFG1 ACBD5 EIF2D ALDOA UBA52 DYNC1I2 GAPDH UBA2 SSRP1 SUZ12
